Paper: PMC12165802
Source: Rummagene, which extracts columns of genes from supplementary tables. Genes are given as human symbols even where the study used another organism, and not in the table's order.

Column: jci-135-181471-s192.xlsx-Fig_7E-7E_-_cluster_heatmapping_across_samples
Genes (2325): ABAT, ABCA1, ABCB1, ABCB6, ABCD2, ABCG1, ABCG2, ABL2, ABLIM1, ABTB2, ABTB3, ACAA2, ACAT1, ACCS, ACE, ACHE, ACOT4, ACOT7, ACP5, ACSL6, ACTA2, ACTB, ACTG1, ACTN1, ACTRT3, ACVR1, ACVR1B, ACVR1C, ADA, ADA2, ADAM12, ADAM15, ADAM19, ADAM28, ADAMTS1, ADAMTS10, ADAMTS7, ADAMTSL4, ADARB2, ADCY3, ADGRE2, ADGRE3, ADGRG1, ADGRG3, ADGRG5, ADGRL1, ADH5, ADM, ADORA2A, ADRB2, ADSL, ADTRP, AFDN, AFF3, AGAP1, AGAP3, AGMAT, AGO2, AGTRAP, AHRR, AIFM2, AIM2, AK1, AK2, AK4, AK5, AK8, AKAP5, AKR1C3, ALAS2, ALDH3B1, ALDH5A1, ALG5, ALG8, ALOX5AP, ALPK1, ALPL, AMIGO1, AMOT, AMOTL1, AMY2B, ANG, ANK1, ANK3, ANKDD1A, ANKRD13B, ANKRD30BL, ANKRD33B, ANKRD37, ANKRD42, ANKRD9, ANKS6, ANKZF1, ANLN, ANO9, ANPEP, ANXA1, ANXA2, ANXA4, ANXA5, ANXA6, AOAH, AP1S1, APBA1, APBA2, APLP2, APMAP, APOBEC3A, APOBEC3B, APOBEC3H, APOBR, APOE, APOL4, APOLD1, APP, AQP3, AQP9, ARAP2, AREG, ARG2, ARGLU1, ARHGAP10, ARHGAP11A, ARHGAP12, ARHGAP18, ARHGAP31, ARHGAP32, ARHGAP33, ARHGEF11, ARHGEF40, ARHGEF6, ARID5A, ARID5B, ARL17A, ARL4D, ARL6IP6, ARMCX1, ARMCX2, ARMH1, ASB13, ASB2, ASB9, ASCL2, ASF1B, ASIC1, ASL, ASPH, ASPM, ASTL, ATAD2, ATF3, ATP10A, ATP10D, ATP1A3, ATP1B1, ATP2B1, ATP2C2, ATP5F1C, ATP5MF, ATP5MF-PTCD1, ATP8A1, ATP8B4, ATP9A, AURKA, AURKB, AUTS2, AXIN2, B3GALNT1, B3GALT2, B3GAT1, B3GNT4, B3GNT5, B3GNT7, B3GNT9, B4GALNT3, B4GALT2, B4GALT5, BACE2, BACH2, BAK1, BASP1, BATF, BATF3, BAX, BAZ2B, BCAT1, BCAT2, BCL2A1, BCL2L11, BCL6, BEND5, BEST1, BEX2, BEX3, BFSP1, BHLHE40, BICDL1, BICDL2, BIRC5, BIVM, BLK, BLM, BMAL2, BMERB1, BMF, BMI1, BMP1, BNIP3, BOK, BOLA3, BOP1, BPGM, BRCA1, BRIP1, BSPRY, BTG1, BTG2, BUB1, BUB1B, BYSL, C11orf21, C12orf75, C17orf107, C17orf58, C17orf75, C19orf38, C1GALT1C1, C1orf198, C1orf21, C20orf204, C21orf58, C2CD4A, C2orf72, C2orf81, C3orf18, C5AR1, CA11, CA2, CA6, CACHD1, CACNA1D, CACNA2D2, CADM1, CALHM2, CALHM6, CAMK1, CAMK1D, CAMK2N1, CAMK4, CAMSAP2, CAPG, CAPN12, CARD9, CASP3, CAVIN1, CAVIN2, CAVIN3, CBFA2T3, CBR1, CBR3, CBX2, CBX7, CCDC14, CCDC141, CCDC167, CCDC184, CCDC28B, CCDC43, CCDC50, CCDC51, CCDC74A, CCDC86, CCL18, CCL2, CCL20, CCL3, CCL3L3, CCL4, CCL4L2, CCNA1, CCNA2, CCNB1, CCNB2, CCND1, CCNE1, CCNE2, CCNI2, CCP110, CCR1, CCR2, CCR3, CCR4, CCR5, CCR6, CCR7, CCR8, CCR9, CD14, CD160, CD163, CD200R1, CD226, CD244, CD248, CD300A, CD300C, CD300E, CD300LB, CD33, CD36, CD38, CD40, CD40LG, CD52, CD55, CD58, CD68, CD69, CD70, CD74, CD79A, CD79B, CD80, CD82, CD83, CD86, CD9, CD93, CDC14B, CDC20, CDC25A, CDC25B, CDC25C, CDC42BPA, CDC42BPB, CDC45, CDC50B, CDC6, CDCA2, CDCA3, CDCA5, CDCA7, CDCA7L, CDCA8, CDCP1, CDH1, CDHR1, CDHR3, CDK1, CDK2, CDK2AP1, CDK5, CDK5R1, CDK6, CDKL5, CDKN1A, CDKN1C, CDKN2A, CDKN2B, CDKN3, CDT1, CEACAM1, CEACAM3, CEBPA, CEBPD, CEMIP2, CENPA, CENPE, CENPF, CENPH, CENPK, CENPM, CENPN, CENPQ, CENPU, CENPW, CEP15, CEP152, CEP55, CERCAM, CES4A, CFAP95, CFH, CHAF1A, CHAF1B, CHD7, CHDH, CHEK1, CHEK2, CHI3L1, CHIT1, CHN2, CHRNE, CHST11, CHST15, CHST2, CHST7, CHSY1, CIDEB, CIITA, CIP2A, CISH, CIT, CKAP2L, CKAP4, CKLF, CKS1B, CKS2, CLBA1, CLCF1, CLDND1, CLEC12A, CLEC2B, CLEC5A, CLEC7A, CLIC3, CLIC4, CLIC5, CLIP2, CLMB, CLMN, CLSPN, CLU, CMC1, CMKLR1, CMSS1, CMTM8, CNN3, CNOT12, CNOT6L, COL18A1, COL1A1, COL27A1, COL5A1, COL5A3, COL6A1, COL6A2, COLGALT2, COMMD4, COMMD8, COPG1, COQ5, CORO1A, CORO1B, COTL1, COXFA4L3, CPA5, CPAP, CPNE5, CPNE7, CPOX, CR1, CRACD, CRACR2B, CREB3L2, CREB3L3, CREB5, CRELD2, CREM, CRIM1, CRISPLD2, CRMP1, CRTAM, CRYBG2, CRYBG3, CRYZ, CSF1, CSF1R, CSF2, CSF2RA, CSF2RB, CSF3R, CSGALNACT1, CSRNP1, CSRP1, CST3, CST7, CSTF2, CTBP2, CTDSPL, CTH, CTIF, CTLA4, CTSC, CTSF, CTSH, CTSL, CTSO, CTSW, CX3CR1, CXCL1, CXCL16, CXCL2, CXCL3, CXCL5, CXCL8, CXCR1, CXCR2, CXCR3, CXCR4, CXCR5, CXCR6, CXXC5, CYBB, CYP1A1, CYP1B1, CYP27A1, CYP4F22, CYRIA, CYTH3, DAB2, DAB2IP, DACT1, DAPK1, DAPP1, DBNDD2, DCBLD1, DCHS1, DDB2, DDI2, DDIT4L, DDX11, DDX3Y, DENND1B, DENND5A, DENND6B, DEPDC1, DEPDC1B, DERL3, DGAT2, DGKK, DHCR24, DHFR, DHRS9, DIAPH3, DIXDC1, DKK3, DLG5, DLGAP5, DLL1, DMC1, DMD, DMKN, DMXL2, DNA2, DNAJA4, DNAJB1, DNAJB4, DNAJC15, DNAJC6, DOCK4, DOK2, DOK3, DONSON, DPF3, DPP3, DPP4, DPYSL2, DRAXIN, DRC9, DSC1, DSCC1, DSE, DSEL, DSN1, DSP, DTHD1, DTL, DTX4, DUSP1, DUSP10, DUSP16, DUSP2, DUSP3, DUSP4, DUSP5, DUSP6, DUSP8, DUT, DYNC2H1, DYNC2I2, E2F1, E2F2, E2F7, E2F8, EAF2, EBF4, EBP, ECE2, ECT2, EEIG1, EFHD1, EGFL6, EGLN1, EGLN3, EGR1, EGR2, EGR3, EHD3, EID3, EIF1AY, EIF2B3, EIF3CL, ELAPOR1, ELAPOR2, ELL2, ELOVL4, ELOVL6, EME1, EML5, EMP1, ENC1, ENO1, ENO2, ENPP1, ENPP4, ENPP5, ENTPD1, ENTPD7, EOMES, EPAS1, EPB41L3, EPHA1, EPHA4, EPHB3, EPHB6, EPOP, EPS8L1, EPS8L2, ERAP2, ERBB3, ERCC6, EREG, ERI1, ERMP1, ERN1, ERO1A, ERRFI1, ESCO2, ESPL1, ESPN, ETFB, ETNK2, ETV1, EVA1C, EVC, EVI5, EXO1, EXOSC5, EZH2, F13A1, F2R, F2RL1, F8, F8A3, FAAH2, FABP5, FADS1, FADS2, FAH, FAM110C, FAM111B, FAM131B, FAM131C, FAM162A, FAM167A, FAM169A, FAM234B, FAM241A, FAM3C, FAM43A, FAM53B, FANCI, FAS, FASLG, FBLN2, FBP1, FBXL16, FBXL8, FBXO2, FBXO6, FCAR, FCGBP, FCGR2A, FCGR2B, FCGR2C, FCGR3A, FCGR3B, FCGRT, FCHO2, FCMR, FCN1, FCRL3, FCRL6, FDXR, FEN1, FER, FERMT2, FES, FEZ1, FFAR2, FGF11, FGF9, FGFR1, FGFRL1, FGGY, FGL2, FGR, FHL1, FHL3, FILIP1L, FIRRM, FKBP1A, FLNB, FLT1, FLT3LG, FLT4, FMN1, FN1, FNDC10, FOS, FOSB, FOSL1, FOSL2, FOXB1, FOXM1, FOXO1, FOXP1, FOXP3, FPR1, FPR2, FPR3, FRAT1, FRMD4B, FRMD6, FRMPD3, FSCN1, FSD1, FTH1, FURIN, FUT7, FUT8, FXYD2, FYN, FZD3, FZD6, FZD8, G0S2, GAB2, GAB3, GABARAPL1, GABBR1, GADD45A, GADD45B, GADD45G, GALK1, GALNT12, GALNT4, GALNT8, GARRE1, GAS2L1, GAS7, GATA3, GATA6, GATD3, GBE1, GBP5, GCAT, GCNT1, GCNT4, GCSAM, GEM, GFOD1, GFPT2, GGCT, GGH, GGT1, GGT7, GIMAP8, GINS1, GINS2, GINS3, GIPR, GJB2, GJB6, GJD3, GKAP1, GLCE, GLIPR1, GLIPR2, GLIS2, GLO1, GLT1D1, GMNN, GNA11, GNA15, GNAL, GNAO1, GNG10, GNG4, GNG7, GNGT2, GNLY, GOLGA7B, GOLGA8A, GOLGA8B, GOLGA8J, GOLGA8N, GOLGA8O, GOLGA8Q, GOLGA8R, GOLIM4, GP5, GPAT3, GPCPD1, GPD1L, GPI, GPNMB, GPR15, GPR153, GPR183, GPR27, GPR35, GPR55, GPR68, GPRASP1, GPRASP2, GPRC5A, GPSM2, GPT2, GRAMD1B, GRAMD1C, GRB10, GRK3, GSAP, GSDMB, GSN, GSTM1, GSTM3, GSTM4, GSTZ1, GTF2H5, GTF2IRD1, GTF2IRD2, GTPBP1, GTSE1, GYG1, GZMA, GZMB, GZMH, GZMK, H1-0, H1-2, H2AC18, H2AC19, H2AC6, H2BC18, H2BC21, H4C14, HAPLN3, HASPIN, HAVCR2, HBA1, HBA2, HBB, HBEGF, HCAR2, HCAR3, HCK, HEG1, HELLS, HEMK1, HES4, HFE, HHAT, HHLA2, HIC1, HID1, HILPDA, HINT2, HIVEP2, HJURP, HK2, HKDC1, HLA-A, HLA-B, HLA-DMA, HLA-DMB, HLA-DPA1, HLA-DQA1, HLA-DQA2, HLA-DQB1, HLA-DRA, HLA-DRB1, HLA-DRB3, HLA-DRB4, HLA-DRB5, HLF, HMBS, HMGB3, HMMR, HMOX1, HNRNPLL, HOMER1, HOMER2, HOOK1, HOPX, HOXB2, HPCAL4, HPGD, HRH1, HRH4, HROB, HSD3B7, HSF4, HSP90AA1, HSPA1A, HSPA1B, HSPA6, HSPB1, HSPG2, HSPH1, HTATSF1, HTRA1, HVCN1, HYAL3, HYCC1, ICOS, ID2, ID3, IDH2, IER5L, IFI27, IFI27L1, IFI27L2, IFI30, IFI44L, IFI6, IFIT1, IFIT2, IFIT3, IFITM1, IFITM2, IFITM3, IFNG, IFNGR2, IFRD1, IFT25, IGF1, IGF1R, IGF2BP2, IGFBP2, IGFBP3, IGFBP4, IGSF6, IGSF9B, IKBKE, IKZF2, IKZF3, IKZF4, IL11RA, IL12RB2, IL13, IL13RA1, IL15, IL17RB, IL18R1, IL18RAP, IL1B, IL1R1, IL1R2, IL1RN, IL21R, IL23R, IL24, IL27RA, IL2RA, IL32, IL3RA, IL4I1, IL5, IL6R, IL6ST, IL7R, IL9R, INF2, INPP4B, INSIG1, INTS13, INTS7, IPCEF1, IQCN, IQGAP3, IQSEC2, IQSEC3, IRAK3, IRF4, IRF5, IRF8, IRX3, IRX5, ITGA1, ITGA2, ITGA2B, ITGA6, ITGAD, ITGAE, ITGAM, ITGAX, ITGB3, ITGB7, ITIH4, ITM2C, ITPKB, ITPRIP, ITPRIPL2, JADE2, JAG2, JAKMIP2, JAM3, JAZF1, JMJD7-PLA2G4B, JMY, JOSD1, JPT1, JUN, JUNB, KAT2B, KATNAL1, KBTBD11, KBTBD8, KCNA2, KCNE3, KCNJ15, KCNK1, KCNK5, KCNMA1, KCNN4, KCNQ1, KCTD11, KCTD21, KDM5D, KDM6B, KIAA0040, KIAA0408, KIAA0513, KIAA1671, KIF11, KIF13A, KIF14, KIF15, KIF16B, KIF18A, KIF18B, KIF19, KIF20A, KIF23, KIF24, KIF26A, KIF2C, KIF4A, KIF5C, KIFC1, KIFC3, KIR2DS4, KIR3DL1, KIR3DL2, KISS1R, KIT, KLF2, KLF3, KLF4, KLF6, KLF7, KLHL3, KLRB1, KLRC1, KLRC2, KLRC3, KLRC4, KLRC4-KLRK1, KLRD1, KLRF1, KLRG1, KLRK1, KNDC1, KNL1, KNSTRN, KNTC1, KRABD4, KRT1, KRT14, KRT16, KRT17, KRT23, KRT5, KRT6A, KRT7, KRT86, KRTAP5-2, KSR2, KY, KYNU, L1CAM, LAG3, LAIR2, LAMB3, LANCL2, LAPTM4B, LARP4, LAT2, LAYN, LDHA, LDLR, LDLRAD4, LDLRAP1, LDOC1, LEF1, LEP, LEPR, LGALS1, LGALS3, LGALS3BP, LGMN, LGR6, LHFPL2, LIF, LIG1, LILRA1, LILRA2, LILRA5, LILRA6, LILRB1, LILRB2, LILRB3, LILRB4, LIMA1, LIME1, LIMS2, LINGO3, LITAF, LMCD1, LMNA, LMO7, LMTK3, LONRF3, LOXL1, LPAR6, LPCAT1, LPCAT2, LRFN2, LRFN4, LRIG1, LRP1, LRP11, LRP12, LRP5, LRP8, LRRC20, LRRC25, LRRC37A, LRRK2, LRRN3, LSP1, LSR, LST1, LTA, LTB, LTB4R, LTBP1, LTBP3, LTBR, LTK, LUZP1, LXN, LY6G5B, LY75-CD302, LY9, LYN, LYPD3, LYSMD2, LYST, LYZ, LZTFL1, LZTS1, MAD2L1, MAF, MAFB, MAFF, MAGEF1, MAL, MAMDC4, MAML3, MAMLD1, MAP1A, MAP1LC3A, MAP3K8, MAP3K9, MAP6, MAPK11, MAPKAPK3, MAPRE3, MAPT, MARCKS, MATCAP1, MB, MB21D2, MCF2L, MCM10, MCM2, MCM3, MCM4, MCM5, MCM8, MCOLN3, MDGA1, ME1, MEAK7, MED12L, MEFV, MEGF6, MEI1, MELK, MET, METRNL, MFGE8, MFHAS1, MGAM, MGAT3, MGAT5, MGAT5B, MGLL, MGST2, MICOS10-NBL1, MID2, MIIP, MIMS1, MKI67, MKNK1, MLC1, MLF1, MME, MMP14, MMP19, MMP23B, MMP25, MMP9, MN1, MND1, MNDA, MORC2, MOSPD3, MPDU1, MPEG1, MPG, MPHOSPH6, MPP2, MPP7, MPST, MPZL1, MPZL2, MRPL13, MRPL15, MRPL23, MRPL27, MRPL52, MS4A6A, MS4A7, MSC, MT-CO3, MT-ND3, MT-ND4, MT1E, MT1F, MT1G, MT1H, MT1X, MT2A, MTCL3, MTFR2, MTHFD1, MTHFD2, MTSS1, MTSS2, MTURN, MTX3, MUC1, MX1, MX2, MXD4, MXI1, MXRA7, MYB, MYBL2, MYC, MYDGF, MYL12A, MYL6B, MYL9, MYO15B, MYO18B, MYO1C, MYO1D, MYO1E, MYO1G, MYO6, MYOF, MYOM2, MZB1, NAB2, NADSYN1, NAIP, NAP1L2, NAP1L3, NAPRT, NBL1, NBPF1, NBPF19, NBPF20, NBPF26, NBPF3, NCALD, NCAM1, NCAPG, NCAPG2, NCF1, NCF4, NCKAP1, NCKAP5L, NCKIPSD, NCMAP, NCR1, NCR3, NCR3LG1, NCS1, NDC80, NDFIP2, NDN, NDRG2, NDST1, NDUFA12, NDUFB3, NECAB3, NECTIN1, NECTIN2, NEDD4L, NEFH, NEIL3, NEK2, NELL2, NEO1, NET1, NETO2, NEURL1B, NFAM1, NFE2, NFE2L3, NFIA, NFIC, NFIL3, NFIX, NFKBIA, NFKBIZ, NGFR, NHSL2, NHSL3, NIBAN2, NICN1, NIPSNAP3A, NKD1, NKG7, NKX3-1, NLGN2, NLRP12, NLRP2, NLRP3, NLRP6, NME1, NME1-NME2, NME2, NME4, NMUR1, NOD2, NOG, NOL3, NOP16, NOS3, NPAS2, NPDC1, NPEPL1, NPL, NPTX1, NPTXR, NQO1, NR1D1, NR1D2, NR3C2, NR4A1, NR4A2, NR4A3, NR5A2, NRCAM, NREP, NRGN, NRIP1, NRIP3, NRN1, NRP2, NRSN1, NSG1, NSMCE3, NT5DC2, NT5E, NTAQ1, NTN4, NTNG2, NTRK1, NTRK2, NUAK1, NUAK2, NUDT1, NUDT10, NUDT11, NUDT14, NUF2, NUSAP1, NXPH4, OAS1, OAS3, OASL, OBSCN, OCLN, ODAPH, ODF2L, OIP5, OLFM2, OLIG3, OLR1, ORC1, OSBP2, OSBPL5, OSCAR, OSM, OSTC, OTOF, OTUB2, P2RX4, P2RX5, P2RY13, P2RY14, P3H3, P4HA1, P4HA2, PABPC1, PABPC1L, PABPC4, PADI2, PAG1, PAICS, PAIP2B, PALLD, PALM2AKAP2, PAM, PAQR4, PARD6G, PARPBP, PASK, PATL2, PBK, PBX4, PCBD1, PCDH1, PCED1B, PCLAF, PCNA, PCSK1N, PCSK5, PDCD1, PDCD4, PDE2A, PDE4B, PDE6G, PDE7B, PDE8A, PDE9A, PDGFB, PDGFD, PDGFRB, PDIA5, PDLIM1, PDLIM7, PDXP, PDZD4, PEA15, PECAM1, PELI2, PER1, PER2, PER3, PF4, PFKFB4, PFKP, PFN1, PFN2, PGAM1, PGGHG, PGK1, PGM1, PHACTR2, PHF1, PHGDH, PHKA1, PHLDA1, PHLDA2, PHLDA3, PHLDB1, PHLDB2, PHOSPHO1, PHPT1, PI16, PI3, PID1, PIF1, PIGV, PIK3AP1, PIK3CB, PIK3R1, PIK3R6, PILRA, PILRB, PIP5K1B, PIR, PITPNC1, PITPNM2, PKIA, PKIG, PKMYT1, PLA2G7, PLAAT3, PLAU, PLAUR, PLBD1, PLCB1, PLCG1, PLCG2, PLCH2, PLCL1, PLCXD1, PLD1, PLD6, PLEC, PLEK, PLEKHA1, PLEKHA5, PLEKHA7, PLEKHB1, PLEKHG1, PLEKHG2, PLEKHG3, PLIN2, PLK1, PLK2, PLK4, PLOD1, PLPP1, PLPPR2, PLXDC2, PLXNA1, PLXNA4, PLXNB2, PLXND1, PMAIP1, PMCH, PMEPA1, PNMA3, PNRC1, POC1A, POC1B, POC1B-GALNT4, POFUT4, POGLUT2, POLA1, POLA2, POLD1, POLE2, POLH, POLQ, POLR1B, POLR3B, POMZP3, POU6F1, PPARGC1B, PPBP, PPCDC, PPEF2, PPFIA4, PPFIBP1, PPFIBP2, PPL, PPP1R10, PPP1R15A, PPP1R26, PPP1R3B, PPP1R3F, PPP2R2B, PPT1, PRAG1, PRC1, PRDM1, PRDX2, PRDX3, PRKAG2, PRKAR1B, PRKCA, PRKCE, PRKD3, PRMT2IP, PROB1, PROK2, PRR11, PRR5L, PRSS23, PRSS35, PSAT1, PSMB3, PSMD14, PSPH, PTAFR, PTCH1, PTGDR, PTGDR2, PTGDS, PTGER2, PTGER3, PTGER4, PTGIS, PTGS1, PTGS2, PTK2, PTK7, PTMS, PTP4A1, PTPN13, PTPN3, PTPRF, PTPRM, PTPRN2, PTPRO, PTTG1, PUDP, PVR, PWP2, PWWP2B, PXDN, PXMP2, PYCARD, PYCR1, PYGL, PYHIN1, QPCT, QTMAN, RAB11FIP1, RAB11FIP5, RAB13, RAB20, RAB27B, RAB30, RAB31, RAB37, RAB3D, RAB3GAP1, RAB6B, RAB9A, RACGAP1, RAD51, RAD51AP1, RAD54L, RALB, RALGPS2, RAMP1, RAP1GAP2, RAP2A, RARG, RASD2, RASGEF1A, RASGEF1B, RASGRP3, RASGRP4, RASSF4, RASSF7, RASSF8, RAVER2, RBBP8, RBKS, RBM47, RBMS2, RCAN2, RCAN3, RCBTB2, RCCD1, RDH10, RDM1, RECQL4, REG4, REL, RENBP, RETREG1, RFC3, RFC4, RFLNB, RGMB, RGPD1, RGPD2, RGPD5, RGPD6, RGS1, RGS16, RGS18, RGS19, RGS2, RGS9, RHOB, RHOBTB3, RHOC, RHOU, RILP, RIMBP3, RIMBP3B, RIMKLA, RIMKLB, RIMS3, RIN1, RIOX2, RIPK2, RMI2, RNASE1, RNASE4, RNASE6, RNASEH2A, RND1, RNF103-CHMP3, RNF130, RNF144A, RNF144B, RNF157, RNF32, ROBO1, ROPN1L, RORA, RORC, RPL26L1, RPL39L, RPL9, RPS26, RPS27L, RPS4Y1, RPS6KA2, RPS6KA5, RRAGD, RRAS2, RRBP1, RRM1, RRM2, RSAD2, RTL5, RTL6, RTP5, RUMY1, RUMY2, RUMY3, RUMY4, RUNX1, RUNX2, RXRA, S100A11, S100A4, S100A6, S100A8, S100A9, S100B, S1PR1, S1PR5, SAC3D1, SACK1G, SALL2, SAMD10, SAMD12, SAMHD1, SAP30, SAPCD2, SARDH, SATB2, SAV1, SBK1, SBSN, SCARF1, SCCPDH, SCD, SCD5, SCML1, SCRN1, SCUBE1, SDC2, SDC4, SDK2, SEC11C, SEC14L2, SEC24D, SEC31B, SEC61G, SECTM1, SELENBP1, SELENOM, SELENON, SELL, SELPLG, SEMA4A, SEMA6B, SEMA7A, SERINC5, SERPINA1, SERPINB2, SERPINE1, SERPINH1, SERTAD1, SESN1, SESN3, SETBP1, SETD7, SFN, SGCD, SGK1, SGO1, SGO2, SGPP2, SH2B2, SH2D1B, SH3BGRL2, SH3RF3, SH3TC1, SH3YL1, SHB, SHCBP1, SHF, SHMT1, SHMT2, SHROOM1, SIGLEC1, SIGLEC10, SIGLEC12, SIGLEC14, SIGLEC6, SIGLEC9, SIK1, SIK3, SIPA1L2, SIRAL2, SIRPA, SIRPB1, SIRPB2, SIRPG, SIT1, SKA1, SKA3, SKAP2, SKIL, SLAMF7, SLAMF9, SLC11A1, SLC12A1, SLC12A7, SLC15A3, SLC16A3, SLC16A7, SLC17A9, SLC1A4, SLC1A5, SLC1A7, SLC22A17, SLC25A10, SLC25A20, SLC25A24, SLC25A29, SLC25A37, SLC26A11, SLC26A4, SLC27A2, SLC29A1, SLC29A4, SLC2A14, SLC2A3, SLC2A8, SLC31A1, SLC34A1, SLC35F3, SLC37A1, SLC37A2, SLC40A1, SLC43A2, SLC43A3, SLC44A1, SLC4A1, SLC4A10, SLC4A4, SLC6A8, SLC7A11, SLC7A7, SLC7A8, SLC8A1, SLC9A5, SLC9A7, SLC9A9, SLCO4A1, SLCO4C1, SMAD7, SMARCB1, SMARCD3, SMC2, SMCO4, SMIM11, SMIM14, SMIM3, SMIM35, SMN2, SMOX, SMPD3, SNCA, SNED1, SNN, SNPH, SNRNP25, SNTB1, SNX10, SNX8, SNX9, SOAT2, SOCS2, SOCS3, SORT1, SOS1, SOX12, SOX4, SPAG4, SPAG5, SPARC, SPATA20, SPATA6, SPATS2L, SPC24, SPC25, SPECC1, SPHK1, SPI1, SPIDR, SPINK2, SPINT1, SPNS2, SPNS3, SPOCK1, SPON1, SPON2, SPP1, SPRED2, SPRY1, SPSB1, SPTBN1, SPTBN4, SPTSSA, SQOR, SRC, SRSF5, SSTR3, SSX7, ST14, ST3GAL4, ST6GAL1, ST6GALNAC2, ST8SIA1, STAB1, STAMBPL1, STAP1, STARD4, STAT5B, STBD1, STC2, STEAP4, STIL, STING1, STK17A, STMN1, STMN3, STN1, STOM, STRIP2, STS, STX3, STXBP1, STYK1, SULF2, SULT1B1, SUSD1, SUSD3, SUSD4, SYK, SYNE3, SYNGR1, SYNGR3, SYNM, SYTL1, SYTL3, TAF4B, TALDO1, TAMALIN, TANC2, TBC1D10C, TBC1D16, TBC1D3D, TBC1D8, TBKBP1, TBX21, TBXA2R, TBXAS1, TCEA3, TCEAL1, TCEAL3, TCEAL4, TCF19, TCF7, TCF7L2, TCTN2, TEDC2, TENT5A, TENT5C, TESC, TEX30, TFDP1, TFRC, TGFA, TGFBI, TGFBR2, TGFBR3, TGIF1, THBD, THBS1, THEMIS2, THOC6, THRA, TIAM1, TICRR, TIFA, TIGIT, TIMELESS, TIMP1, TIMP2, TIPE2, TIPIN, TJP2, TJP3, TK1, TKTL1, TLCD3A, TLE1, TLE2, TLR2, TLR4, TLR5, TLR8, TM6SF1, TM7SF3, TMC8, TMCC2, TMCC3, TMEM106C, TMEM14A, TMEM14B, TMEM14C, TMEM163, TMEM170B, TMEM178B, TMEM200A, TMEM204, TMEM258, TMEM273, TMEM38B, TMEM45A, TMEM51, TMEM65, TMEM86A, TMEM98, TMIGD2, TMOD2, TMPRSS3, TMSB10, TNC, TNF, TNFAIP2, TNFAIP3, TNFRSF10A, TNFRSF10C, TNFRSF10D, TNFRSF11A, TNFRSF12A, TNFRSF13C, TNFRSF1B, TNFRSF25, TNFRSF4, TNFRSF8, TNFRSF9, TNFSF10, TNFSF11, TNFSF12, TNFSF13B, TNFSF4, TNFSF8, TNFSF9, TNIP3, TNS1, TNS3, TNS4, TOP1MT, TOP2A, TOR4A, TOX, TP53I11, TP73, TPM4, TPPP, TPRG1, TPX2, TRAF3IP3, TRAF6, TRAIP, TRAPPC6A, TREM1, TREML2, TRIB1, TRIM22, TRIM44, TRIM45, TRIM46, TRIM47, TRIM58, TRIO, TRIP13, TRIP6, TRIQK, TRMT10A, TROAP, TRPM2, TRPS1, TRPV2, TSC22D1, TSC22D2, TSC22D3, TSHZ1, TSHZ2, TSHZ3, TSPAN15, TSPAN18, TSPAN32, TSPAN33, TSPYL1, TSPYL2, TST, TTC38, TTC39C, TTC9, TTK, TTYH2, TUBA1A, TUBA1B, TUBA1C, TUBA4A, TUBB, TUBB1, TUBB3, TUBB4A, TUBB4B, TUBB6, TUBG1, TUBG2, TULP4, TVP23C-CDRT4, TXK, TXN, TXNDC16, TXNDC17, TXNDC5, TXNRD1, TYMS, TYROBP, UAP1L1, UBASH3B, UBE2C, UBE2E2, UBE2T, UBXN10, UHRF1, UQCC2, URB1, URB2, USP27X, USP36, USP46, USP6NL, USP9Y, UTY, VANGL1, VARS1, VASH1, VAT1, VAV3, VCAM1, VCAN, VDR, VEGFA, VIPR1, VIPR2, VLDLR, VNN2, VPS37B, VRK1, VSIG1, VWA7, WARS1, WDFY3, WDFY4, WDHD1, WDR12, WDR19, WDR62, WDR76, WDR81, WDSUB1, WFS1, WHRN, WNT10A, WNT11, WNT5B, WNT9A, WSB1, WWC2, XAF1, XCL1, XCL2, XYLT1, YES1, YPEL1, YPEL4, YWHAE, ZBED2, ZBED3, ZBP1, ZBTB10, ZBTB18, ZBTB20, ZBTB32, ZBTB38, ZBTB4, ZBTB7C, ZC3H12A, ZC3H12C, ZC3H12D, ZCCHC14, ZDHHC23, ZEB2, ZFP36, ZFP57, ZFP82, ZFPM1, ZFY, ZFYVE28, ZFYVE9, ZGRF1, ZHX2, ZMAT1, ZMAT3, ZNF10, ZNF155, ZNF165, ZNF219, ZNF276, ZNF280B, ZNF287, ZNF32, ZNF329, ZNF331, ZNF347, ZNF358, ZNF365, ZNF367, ZNF385A, ZNF395, ZNF429, ZNF467, ZNF469, ZNF483, ZNF516, ZNF532, ZNF555, ZNF571, ZNF585A, ZNF585B, ZNF600, ZNF607, ZNF611, ZNF629, ZNF669, ZNF677, ZNF683, ZNF703, ZNF704, ZNF709, ZNF711, ZNF737, ZNF768, ZNF83, ZNF831, ZNF853, ZNRF1, ZSCAN18, ZSWIM5, ZSWIM6, ZWILCH, ZWINT
